Source: Rummagene, which extracts columns of genes from supplementary tables. Genes are given as human symbols even where the study used another organism, and not in the table's order.

Genes (6): HDAC9 RASSF1 DNMT3B B2M GSTP1 DNMT3A
Column: cmar-12-3691.nxml--Gene_Name
Caption: s and annealing for 35 s at an appropriate amplicon temperature for 45 cycles (**Table 1**)  Details on Primers Used for qRT-PCR AnalysisGSTP1RASSF1HDACDNMT3ADNMT3BB2M

Paper: PMC7245437
